Gene lists read by software from the paper's tables and supplementary files (Rummagene). Names were converted to human gene symbols, whatever the organism studied; row order is not kept.

Genes (118): ALDH1A2 AMPD3 ANAPC4 ANXA3 AP3B1 ASTN2 ATG7 BABAM2 BMAL1 BMP5 BRWD1 BTNL2 C12orf60 C8orf34 CDC5L CDKL1 CHADL CHST11 CHST3 COG5 COL11A1 COL27A1 COLGALT2 COMP CPSF6 CRADD CSK CUX1 DCAF17 DCDC1 DGKI DNAH1 DOT1L DPEP1 DUS4L DYNC1I1 ECRG4 EP300 ERG FBN2 FGF18 FILIP1 FOXP2 FTO GDF5 GLIS3 GLT8D1 GNL3 GSDMC HDAC9 HFE HHIP HLA-DPB1 HLA-DQB1 IL11 IRF2BP1 ITIH1 JPH3 KIF26B LMX1B LPP LRIG3 LTBP1 LTBP3 MAML2 MAP2K6 MAPT MCF2L MLXIP MPHOSPH9 NACA2 NF1 NFAT5 NMRAL1 PARD6G PIEZO1 PLCL2 PLEC POLD3 RABGAP1L RALGPS1 RAPH1 RBM39 RBM6 RFLNA RNF130 RNF144B RUNX2 SBNO1 SCUBE1 SERPINA1 SLBP SLC27A6 SLC35D4 SLC39A8 SLC44A2 SMAD3 SMG6 SMO SNAP47 SOX5 SPTBN2 SUPT3H TCP11 TEAD1 TGFA TGFB1 TLN2 TNC TP63 TSEN15 TSKU UBAP2 UQCC1 USP8 VGLL4 WWP2 ZNF345
Column: 41586_2025_8771_MOESM3_ESM.xlsx-ST4-Unnamed_2

Genes (11): ANKH BARX1 BARX2 FBP2 FLI1 NCOA2 OTULIN PRDM14 PTPDC1 TRAM1 TRIO
Column: 41586_2025_8771_MOESM3_ESM.xlsx-ST6-Unnamed_14

Genes (511): AAK1 AARS1 ABCB11 ABHD16B ABRAXAS2 ACAN ACYP2 ADAMTSL3 ADARB1 ADK ADO AGBL2 AGBL5 ALDH1A2 ALG12 ALPK3 ALPL AMPD3 ANAPC4 ANKFN1 ANTXR1 AOC1 AP3D1 AP3M1 AP4E1 APOC1 APOE ARHGAP32 ARL17B ARMS2 ART4 ASB16 ASB3 ASB8 ASCC1 ASCL4 ASTN2 ATAD5 ATG14 ATG7 ATP9A ATXN7L3 B9D2 BBS1 BCAS3 BLTP3A BMAL1 BMP5 BMP6 BNC2 BOK BRD1 BRSK1 BRWD1 BSN C12orf60 C16orf95 C17orf67 C1QTNF8 C3orf70 CADM1 CADPS2 CARMIL1 CARNS1 CASD1 CBX1 CCDC152 CCDC184 CCT3 CDK10 CDK2AP1 CDK5RAP3 CDK6 CELF1 CENPA CEP72 CFAP65 CHD2 CHMP1A CHRNA3 CHRNA5 CHRNB4 CHST3 CKB CLEC16A CLOCK CMKLR2 CNOT2 COG4 COG5 COL10A1 COL11A1 COL11A2 COL1A2 COL27A1 COL2A1 COL5A2 COL6A2 COL9A1 COLGALT2 COMP COPZ2 CORO1A CPS1 CRADD CRELD2 CRHR1 CRTC1 CSK CTU2 CWC27 CYB5R3 CYP11B1 CYP11B2 CYP19A1 CYP1A2 CYP26B1 CYRIA DCAF12 DCDC1 DDX19A DDX19B DGKE DGKG DIS3L2 DLGAP5 DLK1 DLX5 DNAAF10 DNAJB12 DNMT3A DOT1L DPEP1 DPP3 DPYSL5 DYM EBF2 ECRG4 EEF1AKMT2 EEF1B2 EFEMP1 EGR2 EHBP1L1 ENHO ENPP1 ENPP3 EPC1 EPDR1 EPHX1 ERC2 ERG ERI1 ERLEC1 ERP27 ERRFI1 ESR1 ETV5 EVI2B EYA2 EYS FAM13A FAM53A FAM53B FARP2 FBLN2 FBN2 FBXO34 FCSK FES FGF18 FILIP1 FLAD1 FMOD FNBP4 FOXA3 FOXO1 FOXP2 FTCD FTO FURIN FUT2 FXR2 G6PC2 GAK GALR3 GAREM1 GASK1A GCAT GCH1 GCK GDF5 GDPD3 GFPT1 GHR GIN1 GIPC2 GIPR GLIS1 GLIS3 GLT8D1 GMDS GML GNL3 GPR75 GPR75-ASB3 GRB10 GSDMC HBP1 HDAC11 HDAC5 HDAC9 HEXIM1 HFE HHIP HLA-C HLA-DPA1 HLA-DPB1 HMGA2 HMGN1 HOXB1 HOXB2 HRH1 HTRA1 HYKK IKBKB IL11 ILF3 IMMP2L INO80D IQSEC1 IRF2BP1 ITGA1 ITGA2 ITIH1 ITIH4 JAZF1 JMJD1C KANSL1 KCNK3 KCNMB4 KCNN3 KCTD13 KDM2A KIAA0930 KIAA2013 KIF24 KMT5A LACTB2 LGALS3 LHPP LIFR LMAN1L LMX1B LONRF2 LRIG3 LRMDA LTBP1 LTBP3 LVRN MAML2 MAP2K6 MAPK1IP1L MAPK3 MAPK6 MAPRE3 MARK3 MAX MBNL1 MDFI MGP MICU1 MLLT10 MLXIP MORN1 MPHOSPH9 MRNIP MRPL11 MSRA MTCL2 MTRFR MYORG MYPOP MYRFL NASP NCOR2 NDST1 NDUFS1 NECTIN2 NEGR1 NEK4 NF1 NFATC1 NFE2L1 NFIA NLN NMB NME8 NOA1 NRBF2 NSD1 NT5DC1 NT5DC2 NUDT2 NUP205 OTULINL OVOL1 P3H2 PAM PAPPA PARK7 PAX9 PBRM1 PBXIP1 PCDH9 PCSK1 PDPR PELI3 PFKM PHGDH PIEZO1 PINX1 PIP4K2A PITPNM2 PLCD1 PLEKHA5 PLOD1 PLOD2 PMVK POLD3 POLDIP3 POLR2A POM121C PPCDC PPIP5K2 PPP2R2A PRDM4 PRDM5 PRKACB PRKAR2B PRKG2 PRPF3 PSMC3 PSME4 PTCH1 PTPRJ PUM2 PWP1 QTRT1 RAB11FIP4 RABGAP1 RALGPS1 RAP1GAP RAPGEFL1 RAPSN RASA2 RASGEF1C RASIP1 RC3H2 REEP3 RELN REST RFLNA RGL1 RILPL2 RNF130 RNF144B RP1L1 RPRD2 RUNX2 SAMD5 SART1 SBF2 SBNO1 SDC1 SEC11A SEC16B SENP1 SENP6 SERPINA1 SFRP4 SGCE SGCZ SGTB SHBG SHC1 SIRAL2 SKAP1 SKI SKIDA1 SLBP SLC17A2 SLC17A3 SLC23A3 SLC25A13 SLC26A5 SLC27A6 SLC39A8 SLC44A2 SLC68A1 SLC71A2 SMAD3 SMAD6 SMG5 SMG6 SNAP47 SNAP91 SNRPC SNX11 SOX5 SPAG17 SPATA33 SPC25 SPHKAP SPI1 SPOCK2 SPON2 SQSTM1 SRBD1 SRD5A3 SRP9 SRR SSH3 ST3GAL2 ST6GAL2 ST6GALNAC3 STAB1 STAG1 STIMATE STK25 STMP1 STRBP SUFU SULF2 SUPT3H SYNPO TACC3 TBX15 TBX2 TBX4 TBX5 TCEA2 TCF4 TCP11 TEAD1 TET1 TET2 TFAP2B TGFA TGFB1 TIGD3 TMEM106C TMEM129 TMEM175 TMEM219 TMUB2 TNC TNFRSF11A TNFRSF9 TNFSF12 TNFSF12-TNFSF13 TNKS TPPP TRAPPC13 TRIOBP TSEN15 TTC28 TTLL7 UBA52 UBAP2 UBE2R2 UBE2W UNC5C UPK3A UPK3B UQCC1 USP50 USP8 VCL VEGFA VGLL4 VIT VPS8 WDR73 WDR75 WLS WNT3 WSCD2 WWOX WWP2 XKR6 XKR9 YPEL2 ZBED4 ZBTB26 ZBTB4 ZBTB46 ZBTB6 ZBTB7B ZC3H11B ZCCHC4 ZCCHC7 ZDBF2 ZDHHC24 ZFP64 ZNF592 ZNF678 ZNF697 ZNF76 ZNRD2 ZNRF3 ZSCAN2
Column: 41586_2025_8771_MOESM3_ESM.xlsx-ST9-Unnamed_7

Genes (507): AAK1 AARS1 ABCB11 ABHD16B ABRAXAS2 ACAN ACYP2 ADAMTSL3 ADARB1 ADK ADO AGBL2 AGBL5 ALDH1A2 ALG12 ALPK3 ALPL AMPD3 ANAPC4 ANKFN1 ANTXR1 AOC1 AP3D1 AP3M1 AP4E1 APOC1 APOE ARHGAP32 ARL17B ARMS2 ART4 ASB16 ASB8 ASCC1 ASCL4 ASTN2 ATAD5 ATG14 ATG7 ATP9A ATXN7L3 B9D2 BBS1 BCAS3 BLTP3A BMAL1 BMP5 BMP6 BNC2 BOK BRD1 BRSK1 BRWD1 BSN C12orf60 C16orf95 C17orf67 C1QTNF8 C3orf70 CADM1 CADPS2 CARMIL1 CARNS1 CASD1 CBX1 CCDC152 CCDC184 CCT3 CDK10 CDK2AP1 CDK5RAP3 CDK6 CELF1 CENPA CEP72 CFAP65 CHD2 CHMP1A CHRNA3 CHRNA5 CHRNB4 CHST3 CKB CLEC16A CLOCK CMKLR2 CNOT2 COG4 COG5 COL10A1 COL11A1 COL11A2 COL1A2 COL27A1 COL2A1 COL5A2 COL6A2 COL9A1 COLGALT2 COMP COPZ2 CORO1A CPS1 CRADD CRELD2 CRHR1 CRTC1 CSK CTU2 CWC27 CYB5R3 CYP11B1 CYP11B2 CYP19A1 CYP1A2 CYP26B1 CYRIA DCAF12 DCDC1 DDX19A DDX19B DGKE DGKG DIS3L2 DLGAP5 DLK1 DLX5 DNAAF10 DNAJB12 DNMT3A DOT1L DPEP1 DPP3 DPYSL5 DYM EBF2 ECRG4 EEF1AKMT2 EEF1B2 EFEMP1 EGR2 EHBP1L1 ENHO ENPP1 ENPP3 EPC1 EPDR1 EPHX1 ERC2 ERG ERI1 ERLEC1 ERP27 ERRFI1 ESR1 ETV5 EVI2B EYA2 EYS FAM13A FAM53A FAM53B FARP2 FBLN2 FBN2 FBXO34 FCSK FES FGF18 FILIP1 FLAD1 FMOD FNBP4 FOXA3 FOXO1 FOXP2 FTCD FTO FURIN FUT2 FXR2 G6PC2 GAK GALR3 GAREM1 GASK1A GCAT GCH1 GCK GDF5 GDPD3 GFPT1 GHR GIN1 GIPC2 GIPR GLIS1 GLIS3 GLT8D1 GMDS GML GNL3 GPR75 GRB10 GSDMC H2BC4 HBP1 HDAC11 HDAC5 HDAC9 HEXIM1 HFE HHIP HLA-C HLA-DPA1 HLA-DPB1 HMGA2 HMGN1 HOXB1 HOXB2 HRH1 HTRA1 HYKK IKBKB IL11 ILF3 IMMP2L INO80D IQSEC1 IRF2BP1 ITGA1 ITGA2 ITIH1 ITIH4 JAZF1 JMJD1C KANSL1 KCNK3 KCNMB4 KCNN3 KCTD13 KDM2A KIAA0930 KIAA2013 KIF24 KMT5A LACTB2 LGALS3 LHPP LIFR LMAN1L LMX1B LONRF2 LRIG3 LRMDA LTBP1 LTBP3 LVRN MAML2 MAP2K6 MAPK1IP1L MAPK3 MAPK6 MAPRE3 MARK3 MAX MBNL1 MDFI MGP MICU1 MLLT10 MLXIP MORN1 MPHOSPH9 MRNIP MRPL11 MSRA MTCL2 MTRFR MYORG MYPOP MYRFL NASP NCOR2 NDST1 NDUFS1 NECTIN2 NEGR1 NEK4 NF1 NFATC1 NFE2L1 NFIA NLN NMB NME8 NOA1 NRBF2 NSD1 NT5DC1 NT5DC2 NUDT2 NUP205 OTULINL OVOL1 P3H2 PAM PAPPA PARK7 PAX9 PBRM1 PBXIP1 PCDH9 PCSK1 PDPR PELI3 PFKM PHGDH PIEZO1 PINX1 PIP4K2A PITPNM2 PLCD1 PLEKHA5 PLOD1 PLOD2 PMVK POLD3 POLDIP3 POLR2A PPCDC PPIP5K2 PPP2R2A PRDM4 PRDM5 PRKACB PRKAR2B PRKG2 PRPF3 PSMC3 PSME4 PTCH1 PTPRJ PUM2 PWP1 QTRT1 RAB11FIP4 RABGAP1 RALGPS1 RAP1GAP RAPGEFL1 RAPSN RASA2 RASGEF1C RASIP1 RC3H2 REEP3 RELN REST RGL1 RILPL2 RNF130 RNF144B RP1L1 RPRD2 RUNX2 SAMD5 SART1 SBF2 SBNO1 SDC1 SEC11A SEC16B SENP1 SENP6 SERPINA1 SFRP4 SGCE SGCZ SGTB SHBG SHC1 SIRAL2 SKAP1 SKI SKIDA1 SLBP SLC17A2 SLC17A3 SLC23A3 SLC25A13 SLC26A5 SLC27A6 SLC39A8 SLC44A2 SLC68A1 SLC71A2 SMAD3 SMAD6 SMG5 SMG6 SNAP47 SNAP91 SNRPC SNX11 SOX5 SPAG17 SPATA33 SPC25 SPHKAP SPI1 SPOCK2 SPON2 SQSTM1 SRBD1 SRD5A3 SRP9 SRR SSH3 ST3GAL2 ST6GAL2 ST6GALNAC3 STAB1 STAG1 STIMATE STK25 STMP1 STRBP SUFU SULF2 SUPT3H SYNPO TACC3 TBX15 TBX2 TBX4 TBX5 TCEA2 TCF4 TCP11 TEAD1 TET1 TET2 TFAP2B TGFA TGFB1 TIGD3 TMEM106C TMEM129 TMEM175 TMEM219 TMUB2 TNC TNFRSF11A TNFRSF9 TNFSF12 TNFSF12-TNFSF13 TNKS TPPP TRAPPC13 TRIOBP TSEN15 TTC28 TTLL7 UBA52 UBAP2 UBE2R2 UBE2W UNC5C UPK3A UPK3B UQCC1 USP50 USP8 VCL VEGFA VGLL4 VIT VPS8 WDR73 WDR75 WLS WNT3 WSCD2 WWOX WWP2 XKR6 XKR9 YPEL2 ZBED4 ZBTB26 ZBTB4 ZBTB46 ZBTB6 ZBTB7B ZC3H11B ZCCHC4 ZCCHC7 ZDBF2 ZDHHC24 ZFP64 ZNF592 ZNF678 ZNF697 ZNF76 ZNRD2 ZSCAN2
Column: 41586_2025_8771_MOESM3_ESM.xlsx-ST9-Unnamed_8

Genes (120): ACAN ADAMTSL3 ADARB1 ALDH1A2 ANAPC4 APOE ARHGAP15 ASB3 ASTN2 ATAD5 ATP9A BCAS3 BLTP3A BMAL1 BMP5 BMP6 BNC2 BRSK1 C16orf95 C1QTNF8 CADM1 CDK6 CHD2 COL11A1 COL6A2 COL9A1 COLGALT2 CPS1 CRADD CWC27 CYP26B1 DGKG DIS3L2 DNMT3A EBF2 ECRG4 EPDR1 ERC2 ERG ESR1 EYS FAM13A FBN2 FGF18 FILIP1 FOXP2 FTO GAREM1 GASK1A GCK GHR GIPR GLIS1 GLIS3 GMDS GPR75-ASB3 HDAC9 HHIP HMGA2 IKBKB IL11 IQSEC1 JAZF1 KIAA0930 KRABD1 LHPP LIFR LMX1B LRIG3 LRMDA LTBP1 LVRN MAML2 MAP2K6 MBNL1 MDFI MYRFL NCOR2 NFATC1 NFIA NGF NSD1 NT5DC1 P3H2 PAPPA PAX9 PCDH9 PIP4K2A PLCD1 POLD3 PPP2R2A PTCH1 RALGPS1 RFLNA RNF144B SAMD5 SFRP4 SGCZ SLC25A13 SLC39A8 SMAD3 SMAD6 SMG6 SOX5 SULF2 TBX4 TBX5 TCEA2 TEAD1 TET1 TGFA TGFB1 TLN2 TNC UNC5C VGLL4 WLS WSCD2 WWOX XKR6
Column: 41586_2025_8771_MOESM3_ESM.xlsx-ST13-Unnamed_11

Genes (21): ACYP2 ATG7 BMAL1 CRADD CWC27 DPEP1 EYA2 FAM53A HOXB2 ILF3 MAPK3 MPHOSPH9 NF1 NMB PTPRJ RALGPS1 SMAD3 TCF4 TNC TPPP VGLL4
Column: 41586_2025_8771_MOESM3_ESM.xlsx-ST13-Unnamed_12; 41586_2025_8771_MOESM3_ESM.xlsx-ST15-Unnamed_4

Genes (354): AAGAB ABCB9 ACTN3 ACYP2 ADAM15 ADAMTS6 ADK ADM ADO AGBL5 ALAD AMPD3 ANAPC16 ANKRD13D ANTXR1 AP1M2 ARHGAP12 ARHGDIB ARHGEF38 ARL6IP4 ARPC5 ART4 ASB8 ASCC1 ATG7 ATP2B1 B3GALT4 BAG5 BANP BCAP29 BHLHE40 BLM BLOC1S5 BMAL1 BMP6 BNC2 BRD9 C10orf105 C12orf60 C1orf21 C9orf43 CAMK2G CAMTA1 CBX1 CCDC170 CCDC184 CCDC61 CCDC71L CCDC82 CDC37L1 CDC50A CDCA2 CDH23 CDK2AP1 CDK5RAP3 CDK6 CDKN2D CEBPB CEP250 CEP57 CFAP251 CFAP65 CHRNB2 CHST3 CIMIP6 CLEC18C CLIC5 CLK3 CLOCK CNRIP1 COG5 COL27A1 COL2A1 COL3A1 COL5A2 COLGALT2 COPZ2 COX5A COX7A2 CRADD CYP26B1 DCST1 DCTN3 DDIT4 DLEU7 DNAAF10 DNAH2 DNAJB11 DNAJB12 DNAJB5 DNAJC5 DNAJC5G DOC2A DSE DUS4L DYNC1I1 EBF2 EDEM3 EGFLAM EGR2 EHBP1L1 EIF4A1 EIF5B ELL2 EMILIN1 ENAH ERCC6L2 ERP27 ERRFI1 ESR1 FAAP20 FAM171A2 FAM180A FAM76B FAM89B FANCC FEM1B FGF1 FGF11 FGFR3 FLAD1 FOXC1 FOXO1 FOXP2 FRK FRMD8 FRS2 FTO FUT8 GADD45B GAREM1 GDF5 GET1 GGA1 GLIS1 GMDS GNG7 GPATCH8 GRN GSTCD HAUS3 HDAC7 HIRIP3 HOXB7 HOXB8 HRH1 HSP90AB1 ICAM1 IGF2BP2 IHH INO80E INTS12 IQCH IRX3 ISOC1 ITGA1 JMJD1C JRKL JSRP1 KCNMA1 KCNMB4 KCNN3 KDM6B KHK KIF12 KLF16 KLF4 KPNB1 KRI1 LGALS3 LHPP LIME1 LRRC46 LTBP1 LTBP3 MAML2 MAP3K11 MAPRE3 MATN3 MED13 MGP MIIP MLXIP MOCS2 MORN1 MRNIP MRPL10 MTMR2 MTPN MXD4 MYORG MYOZ3 NCKAP5 NDC1 NDST2 NEBL NELFA NFE2L1 NFKBIE NGF NIBAN1 NLGN2 NMB NOB1 NOG OAZ1 OGFOD2 OSMR OST4 P3H2 PAM PARK7 PCNX3 PCTP PDE8A PEDS1 PEDS1-UBE2V1 PELO PER3 PFKM PIAS1 PIK3R1 PIM3 PIP4K2A PITPNM2 PLAU PLEKHJ1 PLOD2 PLPP6 PLXNC1 PNO1 PNPO POLE3 POLN PPA2 PPP1R3B PPP3R1 PRKACB PRSS3 PSMD9 PSME4 PTK6 PTPRJ QTRT1 RABGAP1 RALGPS1 RASA2 RBFA RBM22 RBM4B REEP3 RER1 RERE RERG REXO1 RFLNA RGL1 RICTOR RILPL2 RING1 RNF130 RPGRIP1L RPP25 RPP25L RPS18 RUNDC3A RUNX2 SBF2 SCAMP2 SCAMP5 SCRN2 SCUBE3 SCYL1 SDC1 SEC11A SELENOO SENP1 SENP3 SF3A2 SIPA1 SKI SLC1A1 SLC25A13 SLC25A39 SLC25A45 SLC28A1 SLC2A4RG SLC30A3 SLC35B2 SLC44A2 SLC45A1 SMAD3 SMAD6 SNX11 SOCS2 SOX5 SOX9 SP2 SP6 SPATA6L SPMIP6 SPRY4 SRD5A3 SSH3 STC2 SUPT3H SYNE1 SYNPO TARS2 TBC1D9B TBCCD1 TEAD1 TMEM102 TMEM106C TMEM151B TMEM214 TMEM256 TMEM63A TMPRSS9 TNC TNFSF12 TNFSF12-TNFSF13 TNFSF13 TRABD TRIM54 TRIP13 TSEN15 TSPYL4 TTC32 TTLL7 TXNDC5 TXNL4A UBAP1 UBAP2 UBE2Q1 UBE2R2 UCKL1 ULK3 UQCC1 VCL VGLL4 VPS52 WDR35 WDR73 WWP2 ZBTB46 ZBTB7B ZDHHC11 ZDHHC24 ZNF365 ZNF512B ZNF592 ZNRD2 ZSCAN2
Column: 41586_2025_8771_MOESM3_ESM.xlsx-ST13-Unnamed_13

Genes (93): ACYP2 ADM ALPL ANAPC16 ATG7 ATP1B2 BBS1 BCAS3 BTG2 CCS CDK5RAP3 CEP72 CNOT2 COG5 COL6A2 DMPK DMWD DNM2 DTNB ERLEC1 FAM53A FAM53B FANCC FBXO46 FGF11 FURIN GABPB1 GDF5 HROB HTRA3 HYKK IGFBP7 ILF3 IMMP2L JMJD1C KCNMB4 KCNN3 LETM1 LTBP1 MAPRE3 MBNL1 MCM3AP MEF2C MEP1B MGP MIIP MLC1 MLLT10 MPHOSPH9 NDST1 NISCH NOA1 NOG NPM1 NUDT2 PARK7 PBXIP1 PIM3 PLOD1 POLR2B PRDM4 PRKAR2B PRKG2 PSMC3 PSME4 PWP1 RBM14 REEP3 REST SCYL1 SENP1 SIX5 SLC23A3 SLC27A6 SLC35F6 SORL1 SPMIP6 ST6GAL2 SYMPK TBX18 TBX4 TMEM129 TRPM7 TSEN15 TTLL7 USP8 WNT5A ZFP64 ZNF592 ZNF618 ZNF641 ZRANB1 ZSCAN2
Column: 41586_2025_8771_MOESM3_ESM.xlsx-ST13-Unnamed_14

Genes (78): ACYP2 ALDH1A2 ALPL ART4 ASB8 ATG7 BBS1 BMP6 BOD1 BRIP1 CBX1 CCAR1 CDK2AP1 CDK5RAP3 CHAC2 CKS1B CLEC3A CNOT2 COG5 COPZ2 CTDP1 DDIT4 EFNA3 ENPP3 ERLEC1 FAM53A FAM53B GABPB1 GLIS3 GRB10 H2AJ HBP1 HLA-DPB1 IGFBP7 KBTBD4 KCNMB4 MAPK3 MBNL1 MLC1 MLLT10 MTRFR NMB NOA1 PFKM PINX1 PMVK POLR2B PRDM4 PSMA4 PSME4 PTCH1 PTPRJ PWP1 RASGEF1C REEP3 REST RPL13 SEPHS2 SHC1 SMCO3 SNX11 SPATA2L SQSTM1 SULT1A3 SYNPO TACC3 TAOK2 TBX2 TBX6 TRPM7 TSEN15 USP50 USP8 ZFP64 ZNF641 ZNF697 ZRANB1 ZSCAN2
Column: 41586_2025_8771_MOESM3_ESM.xlsx-ST13-Unnamed_15

Genes (34): ACAN ACTR3C CCHCR1 CFL1 CHD2 CHI3L1 COL11A1 COL1A2 COL2A1 EPN1 GSAP HDGF HMGA1 HNRNPH1 HSP90AB1 KCTD9 KLC1 MORF4L1 MVP PAM PHF1 PPFIBP1 PRDX1 RASAL2 RGL2 RNF40 RPS14 SAMD4A SPATA20 SQSTM1 TEAD1 TNC TPM1 UNG
Column: 41586_2025_8771_MOESM3_ESM.xlsx-ST13-Unnamed_18

Genes (1153): AAK1 AARS1 ABCA6 ABCB8 ABCB9 ABCC3 ABLIM2 ABTB3 ACACB ACAN ACBD4 ACOX3 ACP1 ACSF2 ACSM3 ACSM5 ACTN3 ACTR1A ACTR3C ACY3 ACYP2 ADAMTS19 ADAMTS2 ADAMTS6 ADAMTS7 ADAMTSL4 ADAR ADCY3 ADD2 ADGRF3 ADORA1 ADRA1A AEBP1 AFAP1 AFF3 AGAP3 AHRR AIP AK5 AKAP1 AKAP7 ALAD ALDH1A2 ALOX12 ALPK3 ALPL AMPD3 AMT ANAPC10 ANGPTL2 ANK1 ANKAR ANKRD11 ANKRD40 ANO7 ANTKMT ANTXR1 AOPEP ARHGAP15 ARHGAP26 ARHGAP27 ARHGDIB ARHGEF11 ARHGEF3 ARID3B ARSI ASAP1 ASB16 ASB2 ASCC1 ASTN1 ASTN2 ATG12 ATG2A ATG4B ATG4D ATG7 ATP1A1 ATP2B4 ATP6V1G2 ATP8B2 ATP8B4 ATP9A ATP9B ATXN10 B4GALT7 BAIAP3 BANP BATF2 BCAN BCAS3 BCL3 BCL6 BCL6B BCL7A BEGAIN BGLAP BHLHE40 BIK BIRC5 BLID BLM BLVRA BMAL1 BMAL2 BMP2 BMP6 BMPR1B BOK BRD1 BRD2 BRSK1 BSN BTN2A2 C10orf105 C10orf88 C10orf95 C11orf68 C11orf86 C17orf67 C1QL1 C1QTNF4 C1QTNF8 C1orf21 C5orf47 C6orf132 CA5A CABP2 CACNA1G CACNA1H CACNA2D3 CADM1 CALHM5 CAMK2A CAMK2B CAMK2G CAMKV CAMTA1 CAPN1 CARMIL1 CASQ2 CATIP CBFA2T3 CBLC CBX1 CCDC106 CCDC149 CCDC17 CCDC33 CCHCR1 CCKAR CCL19 CCL26 CCN2 CCND3 CCR7 CD248 CD2BP2 CDC27 CDC37 CDC42BPB CDC42EP1 CDC42EP2 CDCP2 CDH23 CDK2AP1 CDK6 CDO1 CDSN CEBPB CFAP65 CGNL1 CHCT1 CHD3 CHEK2 CHI3L1 CHRD CHRDL2 CHRNA4 CHRNB2 CHST10 CHST15 CHST3 CKB CLCN6 CLEC16A CLIC1 CLIC5 CLIP1 CLOCK CLPTM1 CLPTM1L CMKLR1 CNOT6 CNTFR COBL COL11A2 COL12A1 COL18A1 COL19A1 COL20A1 COL27A1 COL2A1 COL3A1 COL5A2 COL6A1 COL6A2 COL9A1 COMP CORO1B CORO1C CPA1 CPEB4 CPLX3 CPNE7 CPZ CREB5 CRIM1 CRIP3 CRLF1 CRTC1 CRTC3 CSF1R CSF3 CSK CSNK1G2 CSNK2B CSTPP1 CTBP1 CTBP2 CTDSP1 CTDSPL CTSK CTU2 CUTA CYB5R3 CYP11A1 CYP26B1 CYP2B6 CYRIA CYTH1 CYTH4 DAG1 DAO DAXX DBNDD1 DBNL DBP DCAF12 DCAKD DCP1A DDB2 DDC DDIT4 DDR1 DEF6 DEF8 DENND1A DENR DGKG DGKH DGKQ DHX38 DIO1 DLEU7 DLG4 DLG5 DLGAP4 DLK2 DLX5 DMBT1 DMPK DMRTB1 DMWD DNAH17 DNAI1 DNAJA4 DNAJB2 DNAJC1 DNAJC5G DNASE2B DNM2 DNMT3A DOC2A DOCK4 DOT1L DPEP1 DPH1 DSE DSP DTYMK DUSP1 DYNC1I1 DYSF EBF2 ECE1 ECEL1 ECM1 EDC3 EEF1D EFEMP2 EFNA1 EFR3B EGFLAM EHBP1L1 EHD1 EIF4A1 EIF4G1 EIF4G3 ELF1 ELFN2 ELL ELL2 ELMO1 EMILIN1 EMP2 EMP3 ENPP1 ENTREP3 EPHB3 EPHX1 EPN1 EPN3 EPPK1 ERAP1 ERBB2 ERBIN ERC2 ERG ERGIC1 ERI1 ERP27 ERRFI1 ESR1 ETV5 EVI2B EXOC6B EXOSC6 EYA4 FAAP20 FAM131A FAM13A FAM167A FAM171A2 FAM174B FAM180B FAM181A FAM193B FAM24B FAM53A FAM53B FAM89B FANCC FAR2 FASTK FBLN1 FBXL13 FBXO2 FBXO44 FBXO46 FBXW11 FCSK FERMT1 FGF1 FGF11 FGF18 FGFR3 FGFR4 FGFRL1 FHL2 FILIP1 FKBP5 FMNL1 FMOD FOXN4 FOXP2 FOXP4 FRK FRMD8 FTO FURIN FUT8 FXR2 G6PC3 GABRD GADD45B GAL3ST3 GALNS GARIN5B GARNL3 GDF1 GDPD3 GFAP GFPT2 GHR GIMAP4 GIPR GJC2 GJD3 GLDN GLIS1 GLIS3 GMDS GMEB2 GMPPB GNG12 GNG7 GNPDA1 GPBAR1 GPHA2 GPR78 GPRC5B GRB10 GRB7 GRHPR GRIN2D GRIP1 GRK2 GRM4 GRN GSDMB GSTCD GSTP1 GTF2H3 GTF2H4 GUCY2D GYS1 H3C6 H4C4 HAO2 HAPLN3 HDAC11 HDAC5 HDAC7 HDAC9 HDC HDLBP HELB HERC3 HES5 HHATL HIC1 HIF3A HIP1 HIP1R HLA-DPB1 HMGA1 HMGA2 HMGCS2 HMGN1 HMHB1 HNRNPUL1 HOMER3 HOPX HOXB1 HOXB2 HOXB3 HOXB4 HOXB5 HOXB6 HOXB7 HOXB9 HPD HRH1 HS1BP3 HSCB HSD17B8 HSPG2 HTRA1 HTRA3 HYDIN ICAM3 IDUA IFI27L1 IFT140 IGF2BP2 IGFBP4 IGFBP7 IKZF1 IL11 IL11RA IL17REL IL6R ILF3 ING5 INHA INO80E IQCH IQCK IQCN IQSEC1 IRAG1 IRF2BP1 IRX3 ISYNA1 ITGA1 ITGA11 ITGA2 ITGA2B ITGA9 ITGB2 ITGB3 ITPR3 IZUMO1 JAZF1 JMJD8 JPH3 JSRP1 KAT5 KBTBD4 KCNAB3 KCNG2 KCNH2 KCNIP1 KCNJ15 KCNK3 KCNMA1 KCNN3 KCNQ2 KCTD10 KCTD11 KCTD16 KDM2A KDM2B KIAA2013 KIF13A KIF24 KLHDC4 KLHDC8B KLHL14 KLHL26 KMT5A KRTCAP3 KTN1 KYNU LAMB2 LAMC1 LAMC2 LAX1 LCTL LDLRAD2 LEFTY1 LEFTY2 LETM1 LGALS3 LHFPL3 LHPP LIME1 LINGO3 LIPC LKAAEAR1 LMF1 LMNA LMO3 LMX1B LPCAT1 LPP LRFN4 LRIG3 LRMDA LRP8 LRRC41 LRRC43 LRRC61 LRRIQ3 LRSAM1 LST1 LTBP1 LTC4S LY6E LY6G6D LY6G6F LY86 LY96 LYNX1 LYPD2 LYVE1 MADD MAEA MAFF MAML1 MAML2 MAMSTR MAN2A2 MAP1LC3B2 MAP3K14 MAPK3 MAPRE3 MARK3 MARK4 MASP1 MAST2 MAST3 MATN3 MBNL1 MC1R MCRIP2 MDFI MDFIC ME1 MED12L MED24 MEF2D MEGF11 MEOX1 MEST MFHAS1 MGAT4B MGAT5 MICAL2 MIGA1 MKLN1 MLN MLXIP MN1 MNT MORN1 MPPED2 MRNIP MSH5 MSI2 MSRA MTCH2 MTERF4 MTHFR MTMR2 MTSS2 MUSTN1 MVP MXD3 MXD4 MYBPC3 MYBPH MYH7B MYL7 MYL9 MYO5A MYO5C MYORG MYPN MYPOP MYT1 NAALADL1 NAGS NAPRT NAT14 NCF2 NCK2 NCKAP5 NCOA6 NCOR2 NDST1 NDUFS3 NEGR1 NEU4 NEURL1B NEXN NF1 NFAM1 NFATC1 NFATC2 NFKB1 NFKBIE NFKBIL1 NGEF NGF NHEJ1 NIBAN1 NIBAN2 NICN1 NKD2 NKPD1 NKX1-2 NKX2-5 NKX2-8 NLGN2 NME1-NME2 NME2 NMNAT2 NMT1 NOB1 NOS3 NOSTRIN NOVA2 NPBWR2 NPPC NR1D1 NR3C1 NRBP1 NRBP2 NRP2 NSF NT5DC2 NTN5 NTRK1 NUDCD3 NUDT3 NUP210 OAT OAZ1 OBSCN OBSL1 OGFOD2 OPRL1 OR4S1 ORMDL3 OTOF OTUD7B OVCA2 P2RY12 P3H2 P4HA3 PACRG PACS1 PACSIN1 PACSIN2 PANK4 PANX2 PAQR6 PARD6B PARVA PBRM1 PC PCBP3 PCNT PDCL3 PDE4A PDGFRB PDLIM7 PEAK3 PEAR1 PEX10 PFDN6 PGM3 PGPEP1 PHGDH PHLPP1 PIK3CG PIK3R1 PIK3R2 PIK3R3 PINX1 PITPNM2 PLA2G6 PLAT PLAU PLCD1 PLCD3 PLEKHA1 PLEKHA4 PLEKHA5 PLEKHG3 PLEKHG4B PLOD1 PLSCR1 PLXNB2 PLXNC1 PMF1 PMS1 PMVK PNMA2 PNPO POLA2 POLD2 POLG POLR1C POLR3A POMC POR PPARGC1B PPCDC PPDPF PPFIA3 PPM1G PPM1M PPP1R12C PPP1R13L PPP2R3A PPY PRDM5 PRDX1 PRELP PRKCD PRKCE PRKCZ PRKN PRM3 PROCR PROKR1 PRPF8 PRR15L PRR5 PRR5-ARHGAP8 PRSS3 PSD PSMB8 PSORS1C1 PSORS1C2 PTDSS1 PTK6 PTPN1 PTPRCAP PTPRH PTPRJ PTPRN PYY QTMAN RAB11FIP4 RAB15 RAB1B RAB40C RAB8B RALGPS1 RAP1GAP RAP1GAP2 RAPGEF3 RAPGEFL1 RARA RARRES2 RASAL2 RASGEF1C RASGRP3 RASIP1 RASSF10 RAVER1 RBM19 RBPJ RCL1 RCOR1 REEP3 RER1 RERE RFLNA RFT1 RGL2 RGMA RGS14 RGS3 RHBDD2 RHBG RHOD RHPN1 RILP RLBP1 RNF125 RNF144B RPL17 RPL18 RPS24 RREB1 RSAD1 RTL1 RUFY1 RUNDC3A RUNX2 RXFP4 RXRB S100B SACK1E SALL3 SAMD4A SAMD5 SART1 SBF2 SBK2 SCAMP3 SCARB1 SCRN2 SCUBE3 SEC16B SEC22C SEL1L3 SELPLG SEMA3G SEMA6A SEMA7A SENP1 SENP3 SENP6 SEPSECS SERPINA1 SERPINA10 SERPINA3 SERPINA5 SF3B3 SFRP4 SFXN2 SGCE SH2D2A SH2D7 SH3BP1 SH3TC1 SH3YL1 SHBG SHISA2 SIPA1 SIX5 SKAP1 SKI SLA2 SLC12A7 SLC13A3 SLC17A3 SLC19A1 SLC19A3 SLC1A7 SLC25A13 SLC25A21 SLC25A42 SLC25A45 SLC26A1 SLC26A4 SLC28A1 SLC29A1 SLC39A11 SLC39A7 SLC40A1 SLC43A2 SLC44A2 SLC45A1 SLC49A3 SLC4A2 SLC68A1 SLC6A1 SLC6A18 SLC6A7 SLC7A5 SLC9A3 SMAD3 SMAD6 SMAD7 SMAP1 SMARCD3 SMG6 SMYD4 SNED1 SNORC SNTG2 SNX17 SORL1 SOST SOX15 SOX5 SOX8 SOX9 SP2 SP6 SPATA2 SPATA20 SPATA2L SPEG SPEM1 SPHK2 SPI1 SPPL2B SPRY2 SPSB4 SPTB SPTBN2 SQSTM1 SRR SS18L2 SSBP4 SSC5D SSH1 SSTR5 ST3GAL2 ST6GALNAC3 ST6GALNAC5 STAB1 STAG1 STAU2 STC2 STIMATE STK25 STK39 STRBP STUB1 SUFU SULF2 SULT2B1 SUPT3H SYN2 SYNE1 SYNGAP1 SYNPO SYT12 SYVN1 TACC2 TAP1 TAPBP TBC1D2B TBC1D9B TBKBP1 TBX15 TBX2 TBX21 TBX3 TBX4 TBX5 TBX6 TCF19 TCF20 TCOF1 TDRD10 TEAD1 TEKT5 TELO2 TESK2 TET1 TGFA TGIF2 THAP4 THBS3 THPO THRA TICAM2 TIGD5 TIGD6 TIPE3 TK1 TLCD2 TLN2 TLR9 TLX3 TMC6 TMC8 TMED1 TMEM120B TMEM184B TMEM190 TMEM204 TMEM63A TMEM79 TMOD3 TMUB1 TNF TNFAIP2 TNFRSF8 TNFRSF9 TNFSF11 TNFSF12-TNFSF13 TNFSF13 TNNC1 TNRC6C TNS4 TP53RK TPPP TPRG1 TPSG1 TRABD TRAF3 TREM1 TREML1 TREML2 TRIM54 TRIP13 TRPM4 TSGA10IP TSHZ2 TSNARE1 TSPAN1 TSPAN17 TSPAN2 TTBK1 TTC24 TTLL1 TTLL4 TULP1 TWF2 TXNDC5 TXNL4B TYK2 U2AF2 UBA7 UBAP1 UBE2N UCKL1 UNC5A UNC5C UPF1 UPK3B UQCC4 URGCP USP19 USP30 USP36 UXS1 VAC14 VANGL1 VARS2 VAT1L VAX2 VCL VDAC3 VDR VGLL4 VIL1 VILL VIT VPS13D VPS35L VPS37B VPS52 VPS8 WDR25 WDR46 WDR75 WFIKKN2 WHRN WNT3 WNT5A WNT6 WNT9A WNT9B WSCD2 WWOX WWP2 XRCC3 YIPF2 YIPF3 YKT6 YPEL2 YPEL3 ZBTB22 ZBTB38 ZBTB46 ZBTB47 ZBTB9 ZC3H11A ZC3H18 ZC3H3 ZCCHC14 ZEB2 ZFHX3 ZFP64 ZFPM1 ZFYVE21 ZMYND8 ZNF365 ZNF469 ZNF516 ZNF580 ZNF581 ZNF592 ZNF628 ZNF662 ZNF697 ZNF76 ZNF771 ZNF775 ZNRF3 ZP3
Column: 41586_2025_8771_MOESM3_ESM.xlsx-ST13-Unnamed_20

Genes (62): ADO ALDH1A2 ARL6IP4 ASB16 BANP BMP6 C1QTNF8 CAMK2B CHST3 COL5A2 CTU2 DOT1L EEF1AKMT2 EPC1 FAM53A FARP2 FES FGF18 FGFR4 FMOD FURIN GFPT1 GMDS GNG7 HLA-DPB1 JMJD4 LGALS3 LRIG3 LTBP1 MAX NF1 NMB OMG OVOL1 PIK3R1 PLEKHA5 PMVK POLR2A PRDM4 PSMC3 QTRT1 RNF130 RNF212 RPRD2 RXRB SDC1 SLC13A4 SLC25A13 SMG6 SNAP47 SPATA2L SPON2 SSTR5 TBX2 TEAD1 TPPP TRIOBP TTBK1 USP8 XKR6 ZBTB4 ZNRD2
Column: 41586_2025_8771_MOESM3_ESM.xlsx-ST13-Unnamed_21

Genes (98): ALDH1A2 ANTXR1 ARHGDIB ARL6IP4 ASB16 BRWD1 C1QTNF8 CAMK2B CDK5RAP3 CEP72 CHRNA5 CHRNB1 CHST3 COG5 COL11A2 COL5A2 CRADD CTSF CTU2 CYP11B1 DEF6 DOT1L EBF2 EEF1AKMT2 EPC1 ERP27 FAM167A FAM53A FARP2 FCSK FES FGF18 FGFR4 FILIP1 FMOD FURIN GMDS HBP1 HLA-DOA HLA-DPB1 ITIH4 JAZF1 JMJD4 KCNMA1 LGALS3 LRIG3 MAX MGP MLXIP MYORG NEK4 NF1 NMB NT5DC2 OGFOD2 OMG OVOL1 PARK7 PIK3R1 PLEKHA5 PMVK POLR2A PPP4C PRDM4 PRKG2 PSMC3 PSMG1 PTCH1 PTPRJ RAP1GAP REEP3 REST RING1 RNF166 RNF212 RPRD2 SDC1 SLC13A4 SLC25A13 SMC1B SNAP47 SPATA2L SSTR5 STK25 TBX2 TEAD1 TNFSF12 TPPP TRIOBP UBAP1 USP8 UTS2 VGLL4 WWOX ZBTB4 ZCCHC14 ZNHIT2 ZNRD2
Column: 41586_2025_8771_MOESM3_ESM.xlsx-ST13-Unnamed_22

Genes (50): AARS1 ALDH1A2 ASB16 ATG4D CAMK2B COL11A2 COL5A2 CRADD CTU2 CYBA DPEP1 EEF1AKMT2 EPC1 FAM53A FAM53B FBN2 FURIN FUT2 GFPT1 GML HDAC5 HMGA2 KCNN3 LGALS3 LIFR LMX1B MAX NMB OVOL1 P3H2 PAX9 PBRM1 POLR2A PRDM4 PSMC3 PTPRJ QTRT1 RAP1GAP REST RFLNA RNF166 SLC25A13 SLC44A2 SMG6 TEAD1 TPPP TRIOBP UTS2 ZBTB4 ZNRD2
Column: 41586_2025_8771_MOESM3_ESM.xlsx-ST13-Unnamed_23

Paper: PMC12119359 (part 1 of 3)
